Paper: PMC9237500
Source: Rummagene, which extracts columns of genes from supplementary tables. Genes are given as human symbols even where the study used another organism, and not in the table's order.

Column: fsurg-09-935107.nxml--Molecular_changes
Caption: stromal cells, their pathological responses, and their interactions with immune cells in inflamed skin (**Table 2**)  Molecule changes of skin resident cell in inflamed skinKeratinocytesIFI27, IFITM1S100A7/A8/A9KRT6A/16SERPINB4/13CCL20AQP3TNFRSF12ASPRR1BCCL2CCL27IL32DEFB1HLA-DRA, HLA-DMA, HLA-CWNT5ACD58IL36GNFKBIZFOSL1CXCL9/10/11MelanocytesS100A8/A9TYR, MFSD12HLA-A, HLA-B, HLA-EIL4Rα, CCL18, CXCL1CCN3SERPINF1ANXA1DKK3PLA2G7CCL18FibroblastHLA-A, HLA-B, HLA-C, HLA-DRACCL19CXCL12SDK1, FGF7, COMP, COL5A3, COL1A1CCL26IL6/LIFIL17BVascular endothelial cellsACKR1
Genes (24): PLA2G7 DEFB1 SERPINF1 IL36G CCN3 TNFRSF12A CCL26 IL32 CCL18 CCL19 IL17B CCL27 FOSL1 NFKBIZ ANXA1 CXCL12 CCL2 CD58 SPRR1B CCL20 ACKR1 WNT5A AQP3 DKK3
